Source: Rummagene, which extracts columns of genes from supplementary tables. Genes are given as human symbols even where the study used another organism, and not in the table's order.

Genes (32): ACE AKT1 BDNF CASP3 CREB1 CRP EGF ESR1 FOS HMOX1 HSP90AA1 ICAM1 IFNG IL10 IL1B IL2 IL4 IL6 JUN MAPK1 MAPK8 MYC NOS3 PPARG PTEN PTGS2 RELA STAT1 TNF TP53 VCAM1 VEGFA
Column: fphar-12-590602.nxml--Genes_proteins
Caption: degrees higher than the average number 4 were considered as the major targets ( **Table 2**)  The topological parameters of 32 major targetsAKT1IL6VEGFATP53FOSTNFMAPK1CASP3MAPK8NOS3PTGS2CREB1EGFJUNBDNFMYCIL1BESR1HMOX1PPARGIL10ACEHSP90AA1ICAM1PTENRELAIL4STAT1IFNGIL2VCAM1CRP

Paper: PMC8048422
